Paper: PMC6921333
Source: Rummagene, which extracts columns of genes from supplementary tables. Genes are given as human symbols even where the study used another organism, and not in the table's order.

Column: mmc1.docx-3-Gens
Genes (252): ANKRD42 NRG1 MMD LCLAT1 AEBP2 LSM11 ALDH6A1 CLDN12 ZNF681 GP1BB SV2B LRTOMT ELAVL2 EPB41L4B SETX ELMOD1 AVL9 NR3C1 DDX52 LDHA TRIM6 HSPA14 ADHFE1 PABIR2 DIP2A ZXDB MALL MANEA NELL1 SORCS1 DDI2 RECK PPIL6 LMX1A HIF3A SOS2 SCN3B LYRM4 CLEC3A RAD54B SEPSECS IL6ST MLLT3 MCL1 HDAC2 HRH4 KBTBD8 USP13 PAN3 OTX2 ANKRD49 USP14 WDR5B MEST VPS35 PRPH2 RBPJ XKR6 ARID2 WNT16 ZXDA HS6ST3 STRAP MTMR9 TASP1 RAPH1 PTPRE AKAP11 IRF1 FBXO8 MLANA RCC2 CEP97 PEX2 RD3 PDE3B ZNF792 SP1 ZDHHC16 KCNJ2 C10orf71 DYNC1LI2 SP4 DDX6 RNF11 MORN4 TMEM220 GUF1 CHEK1 CYB561D1 GALNT13 UBE2N LANCL1 EIF4A2 LRP2 CCNT2 FABP7 IKZF1 GATA6 FYTTD1 ROBO3 RBBP9 HHLA2 SLC35D2 C5orf22 ZSCAN2 RBBP4 UBA5 PRDX3 PTGER3 HUS1 CCND2 TMEM154 FBXL18 SLC67A2 TMEM41B MEAF6 SEC61A2 CD28 ABCC11 CPNE8 ZEB2 YOD1 CCDC3 ADAM12 DCLK1 NXPH1 BRCC3 LNX2 ARHGAP28 MTUS1 MSL2 CTSF CELF3 SMAD4 SUMO1 UGGT1 NRIP1 VPS13C TRIM44 JARID2 NPAT MDM2 NUP153 MAL2 RBMS1 CRIPT SPRY3 TBCK OXR1 ITPK1 TENT4B FAM135A NCKAP1 CCNY PERP SAMD4B COG3 PKHD1 GTF3C4 FUS MGA FXYD4 ZBTB10 PRKG1 SLC35A3 PCDH17 RMND5A FOS STMN2 NEGR1 CALCRL SYNE1 ADSS2 HIVEP2 TMEM87A UBP1 MBNL1 PSME4 PPP1R3D LARP1 FUNDC2 ELMOD2 RNF141 ANKRD11 PGPEP1 FOXN3 SLC11A2 SHISA7 UBE2R2 C11orf87 SLC4A4 AFAP1L1 KIF18B SAMD12 PRKAG1 NEUROD1 CLEC7A NFATC2IP CAMK2D KBTBD12 TJP2 C2orf72 CNTLN KIRREL3 STRN3 SOCS7 NQO1 LARP4B CDK19 SPATS2 GPHN RHOA WDR33 TBC1D1 GATA3 STMN1 TAOK3 GALNT1 DHRS13 KPNA4 CIRBP HDAC9 NUCKS1 PPP1R9A DISC1 FAM117B RCBTB2 KIF1B TIMM8A C9orf72 GLDN SLC44A1 AIG1 ST8SIA4 PDK3 TMEM33 ZBED4 MXRA7 DIO2 NECAP2 TAB2 KIF5B BCL2 TAF9B ZC3H12B ELL2 APP MON2 CPNE3 CORO1C PPM1H
